Paper: PMC8059115
Gene lists read by software from the paper's tables and supplementary files (Rummagene). Names were converted to human gene symbols, whatever the organism studied; row order is not kept.

Column: 13073_2021_866_MOESM2_ESM.xlsx-S2A-Table_S2A_Top_100_genes_coexpressed_with_ACE2_after_adjustments_in_SPIROMICS_The_IL-17_genes_are_highlighted_in_yellow
Caption: We first analyzed expression levels of ACE**2**  Additional file 2: Table S1. Differential expression analysis of ACE2 in relation to clinical variables (A) and genomic signatures (B) in SPIROMICS, SARP, and MAST. Table S2. Top 100 genes co-expressed with ACE2 after adjustments in SPIROMICS (A), SARP (B), and MAST (C). The genes in the IL-17 signature are highlighted in yellow. Table S3. Canonical pathway gene sets based on differentially downregulated genes between SARS-CoV-2 infection and other viral illness using the Ingenuity Pathway Analysis canonical pathway function. Table S4. Association between canonical pathway gene sets from Table S3 and comorbidities in SPIROMICS (A), SARP (B), and MAST (C). Leading edge genes are enriched in association with the given comorbidity. Table S5. Canonical pathway gene sets based on genes enriched in association with each comorbidity using the Ingenuity Pathway Analysis canonical pathway function. A – cardiovascular condition in SPIROMICS, B – hypertension in SPIROMICS, C – obesity in SPIROMICS, D - hypertension in SARP, E – obesity in SARP. Table S6. COVID-19-related genes from Blanco-Melo et al. 2020, Gassen et al. 2020, Gordon et al. 2020, Hoffmann et al. 2020, Wang et al. 2020, and COVID-19 Cell Atlas. Table S7. Summary statistics of eQTL mapping in bronchial epithelium in SPIROMICS, including eQTL effect sizes, and lookup analysis from GTEx and eQTLGen Consortium. Table S8. Lookup of COVID-19-related genes with cis-eQTLs in bronchial epithelium from GTEx v8. Effect size measured as allelic fold change (log2) is given for every gene with FDR < 0.05 in GTEx v8 and its lead eQTL, or set to NA otherwise. Table S9. Pathway analysis of 492 eGenes from SPIROMICS not tested in GTEx Lung. Table S10. pheWAS of eQTLs for COVID-19-related genes in bronchial epithelium with Phenoscanner v2. Table S11. pheWAS of eQTLs for COVID-19-related genes in bronchial epithelium in (A) non-Hispanic White individuals (N = 1980) and (B) Hispanic and non-Hispanic, non-White individuals (N = 696) in SPIROMICS for 20 phenotypes. Table S12. Results of the colocalization analysis of the eQTLs in bronchial epithelium and COVID-19-relevant phenotypes
Genes (98): FATE1, RORB, KLRB1, SLC26A4, PMAIP1, SLC7A11, ATP13A5, GPR37, GLYATL2, SLC5A8, DDX4, TF, GZMA, TBX3, MSMB, PTN, EGF, KRT6B, GZMH, APOD, SFRP1, ABCA12, AKR1B15, TMPRSS11E, ATP10B, RARRES1, ANKRD22, KRT16, UGT2B7, IDO1, DEPDC1B, C4BPB, TNIP3, ESM1, BPIFA2, CXCL10, CXCR6, PI3, TMPRSS11A, SH3TC2, LCN2, SCG2, MUC13, CD244, SPRR3, NUGGC, CCL20, SAA1, HKDC1, DCC, ZNF648, NOX1, TCN1, CSF3, CXCL11, PDZK1IP1, UCHL1, RND1, FCRL2, SLC6A20, PLA2G3, NR0B1, IL19, G6PC2, COXFA4L3, TRIM31, MMP13, SIT1, ASRGL1, SAA4, NCOA7, S100A12, DEFB1, ADAMDEC1, BPIFA1, SAA2, NFE2L3, KLHDC7B, HAPLN3, CFB, TCIM, CXCL14, DUOXA2, GJB2, FOSB, FOXD1, AKR1B10, S100A8, S100A9, TMPRSS11D, ENPEP, GABRA3, ALAS2, COL6A6, SPARCL1, CXCL9, ADM, SLC9A3

Column: 13073_2021_866_MOESM2_ESM.xlsx-S2B-Table_S2B_Top_100_genes_coexpressed_with_ACE2_after_adjustments_in_SARP_The_IL-17_genes_are_highlighted_in_yellow
Genes (100): MGAM2, SH3TC2, IL21R, NOX1, HLA-G, AKR1C2, HLA-DOA, PMAIP1, COXFA4L3, ADAMDEC1, UBD, MUC13, ACTBL2, S100B, C4BPA, SCGB3A1, CXCR6, CD177, TIFAB, EBI3, DUOXA2, GPR82, ADORA3, KRT6B, GBP2, GPX2, SLAMF7, CLEC7A, APOBEC3A, PLA2G7, HGD, PI3, EPS8L3, SAA1, HCAR3, SIRPG, TF, BTLA, SAA2, IDO1, MEFV, CMKLR1, KRT14, IL32, MSMB, MTNR1A, C4BPB, RARRES1, HAPLN3, C2CD4A, CSF3, CTLA4, CD209, SPIC, PTGES, SHISA2, IL2RA, DUSP2, STATH, RAB39A, CCL20, IFIT3, C1QC, ACE2, BPIFA2, TRAT1, FATE1, EPSTI1, C3, SLC26A4, HLA-DQA2, MMP12, AIM2, HLA-DMB, FCGR3B, CYP1B1, CCR5, CD180, IFI44L, RNASE6, IFITM1, GZMA, SAA4, ATP10B, HLA-DQB2, KCNQ3, PNMA2, DUSP5, SLC38A4, SFRP2, TRIM31, CD163L1, TAGAP, BPIFA1, ANKRD22, CXCL9, GZMB, CXCL10, ESM1, CXCL11

Column: 13073_2021_866_MOESM2_ESM.xlsx-S2C-Table_S2C_Top_100_genes_coexpressed_with_ACE2_after_adjustments_in_MAST_The_IL-17_genes_are_highlighted_in_yellow
Genes (60): GPR132, B2M, GSTA2, CXCL8, SAA2, PHEX, IFITM1, LHFPL1, PGLYRP4, PARP14, CALR3, UBD, CP, SAMD9L, PLAAT4, VNN2, TMPRSS11A, NQO1, SERPINA3, CD55, GBP1, SLC1A2, CD247, STAT1, LRRN1, KYNU, MGAM, GBP3, SAA1, MT1M, CHSY3, CD3D, LCN2, SPOCK2, SLC26A4, PTGES, PLEKHG1, TAP1, GCH1, IP6K3, CFB, PSMB9, IDO1, MTNR1A, SH3TC2, CFI, LYPD2, RARRES1, IRAK3, ABCB1, TDRD1, CD93, PRRX2, B4GALT6, CCN2, OR2I1, LXN, S100A9, PRF1, BTN3A2

Column: 13073_2021_866_MOESM2_ESM.xlsx-S6-Unnamed_1; 13073_2021_866_MOESM2_ESM.xlsx-S8-Unnamed_1
Genes (511): UPF1, HS6ST2, NSD2, UBXN8, ATP6AP1, DCTPP1, ATP1B1, FKBP15, CTSW, SQSTM1, KRT6B, DRAM1, IL6R, HS2ST1, AATF, CSNK2A2, ERLEC1, TIMM10, POR, IL17RA, TAPT1, TGM2, SOD2, VAV3, NDUFB9, S100A9, ARL6IP6, STOM, TIMM8B, CYRIA, MTCH1, MARK2, HDAC2, CTSO, CSGALNACT1, MIPOL1, TBK1, NFKBIZ, PLD3, CNTRL, TNF, IL32, RAB1A, BRD2, PARP12, SPART, PPT1, RRP9, SLC25A37, GHITM, ITGB1, TBCA, GPAA1, ZNF488, COXFA4L3, C1orf50, PDGFB, ZC3H7A, GGH, SRP54, NUP88, RDX, CTSK, FAM8A1, ALDH3A1, PLEKHF2, BAG5, NUP62, TNFSF14, TIMM29, CYB5R3, SLF2, CTSB, NUP54, IFI35, INTS4, NEDD9, F2RL1, SKP2, ST3GAL4, RAB15, DNMT1, SOCS3, TMED5, G3BP2, SAMHD1, GCC2, TLE3, IFI44, EXOSC5, GNB1, PPIL3, DPP4, NR1D2, SLC25A21, FBLN5, MRPS27, AKAP8, RAB18, MMP1, IMPDH2, FOXRED2, ZYG11B, PVR, POLA1, WFS1, PRKAR2A, MRPS25, CTSC, GCC1, SIGMAR1, ERGIC1, ALG8, BZW2, SIRT5, EDEM3, TMEM97, UGGT2, DDX10, TCN1, AAR2, GRPEL1, ERO1B, CENPA, INHBE, ARF6, BMP2, SUN2, MAP7D1, TRIM59, LARP7, SLAMF7, NCCRP1, NDFIP2, ASS1, MARK3, EFNA1, OAS2, GGCX, NUTF2, NFKBIA, CYP4F3, ERP44, HMOX1, THTPA, BCL3, IFIH1, C3, NDUFAF2, NUP210, INHBA, RTN4, ANGPTL4, S100P, REEP6, PCSK6, MRPS5, RAB5C, IFITM3, HBEGF, ACADM, GBP5, PLAUR, BSG, CEP350, FYCO1, PDZD11, NARS2, AP2A2, FAR2, MLST8, CHMP2A, RBM41, PDK4, RND1, ADAM9, STX17, AKT1S1, GLA, TUBGCP2, SPRR2E, CTSG, TNFAIP2, DNAJC11, RIPK1, NPC2, NIN, CEP112, NFKB2, NEK9, SIL1, STOML2, EPHA4, SERPINB1, RBM28, PCDH7, PARP9, STAT1, CXCL2, SLU7, VPS39, G0S2, USP13, ITGB3, MAP3K8, AKT1, PLSCR1, MARK1, RETREG3, EXOSC2, TFEB, ZC3H12C, HELZ2, SAAL1, DDX21, STC2, RELB, ADAMTS1, PTGS2, IDE, SCAP, COQ8B, GDF15, ACSL3, SLC44A2, S100A8, ADAM8, NINL, IFITM1, RNF41, EXOSC8, NOL10, FOSL1, TMEM39B, IL1B, GRIPAP1, PITRM1, NRCAM, TSLIG3A, POU2F2, EXOSC3, RAB14, BPGM, SAA2, PABPC1, TNFAIP3, OTUB2, WASHC4, RAP1GDS1, TMPRSS2, HSBP1, TBKBP1, CISD3, STC1, BRD4, CLCC1, AASS, TNIP1, CUL2, ELOC, TCIM, GNG5, ZDHHC5, PDE4DIP, NAT14, ADRB2, GOLGB1, PTBP2, ULK1, RAB2A, NGDN, ALG5, POGLUT2, MRPS2, ANPEP, COMT, RAB8A, CWC27, COLGALT1, C1R, RALA, UBAP2L, MMP13, SDF2, ZNF503, MAT2B, G3BP1, MYCBP2, GOLGA7, SLC30A7, ATE1, PMPCA, SBNO1, PSMD8, PLOD2, HEATR3, ATP5MG, MOGS, CEP135, CTSS, REEP5, PCNT, TM2D3, PLAU, MAFF, ACE2, CSNK2B, TARS2, FASTKD5, CEP43, TUBA1C, ELOB, JAKMIP1, RAE1, GOLGA2, QSOX2, ANO6, SLC27A2, EIF4H, UBAP2, IRAK3, CXCL16, CTSD, TUBA1A, RAB10, KRT15, EDN1, ZC3H18, VPS11, CSDE1, RAB7A, SRP72, FKBP10, CXCL8, ECSIT, LIF, BCKDK, PMPCB, TP53INP1, LTB, PKP2, ACAD9, AKAP9, PRIM2, PABPC4, OAS3, ZC3H12A, NDUFAF1, PLAT, ATG14, FBXL12, ERMP1, ERC1, ATP13A3, ALG11, BECN1, CTSH, ATP6V1A, GPX1, TSC2, PTPRZ1, RPTOR, LOX, RBX1, DPH5, DCAF7, TNC, TOR1A, POFUT1, EMC1, USP54, TYSND1, NGLY1, AP3B1, FGF1, CHPF2, GOLGA3, TFCP2L1, GIGYF2, MEPCE, LARP4B, NUP98, MOV10, STAT5A, MIB1, AP2M1, SNAP29, MDN1, SLPI, TLE5, DUOX2, LGALS9, CTSA, FAM162A, HYOU1, NHERF1, OS9, GORASP1, AKAP8L, CEP68, NUP58, CTSL, RAB30, KRT23, RHCG, TLE1, SCCPDH, FOXO1, EPSTI1, IRF9, AGPS, DPY19L1, LMAN2, XDH, CEP250, LCA5, RPL36, NEU1, GFER, CTSE, MTOR, ST6GAL1, OAS1, SLC30A6, RHOV, PRIM1, TRMT1, MTARC1, NPTX1, DEPTOR, SCARB1, NUP214, CYB5B, MFGE8, CSF2, FBN2, CFB, CIT, MXRA5, SNIP1, TOR1AIP1, SRP19, HECTD1, EIF5A, CHST2, PRDM1, SELENOS, CENPF, PLEKHA5, DCAKD, CTSV, BIRC3, POLA2, IRF7, CLIP4, TCF12, DBP, POGLUT3, C1QTNF1, C1S, PRKACA, SPRY4, PTGES2, RHOA, NLRX1, CDK5RAP2, COL6A1, SLC30A9, GTF2F2, CTSZ, TMT1A, IRF2BPL, SBNO2, TUBGCP3, TOMM70, PRKAA2, YIF1A, SEPSECS, CTSF, CCDC86, IER3, ZSWIM4, SAMD9L, CRTC3, ETFA, DUSP10, LARP1, EIF4E2, TIMM10B, TIMM9, PIGS, CHPF, DNAJC19, PUSL1, FKBP7, HOOK1, S100A12, ABCC1, SMOC1, PRKAR2B, ICAM1, CSF3, FBN1, IRAK2, CXCL5, CXCL1, PIGO, BCS1L, ZNF318, MPHOSPH10, PRRC2B

Column: 13073_2021_866_MOESM2_ESM.xlsx-S10-Unnamed_20; 13073_2021_866_MOESM2_ESM.xlsx-S10-Unnamed_21
Genes (44): PABPC4, HEATR3, SAAL1, PLEKHA5, CTSW, ETFA, REEP5, SBNO1, TNC, EDEM3, NARS2, TMED5, CTSS, TLE3, STX17, IRF7, PLAT, MEPCE, FBN1, TBKBP1, NINL, MMP1, CTSF, CTSB, MFGE8, IFITM3, CTSH, RTN4, ALG8, FOXO1, RAB2A, CEP43, ERMP1, SUN2, FAR2, CEP250, ATP6V1A, ZYG11B, CYRIA, FOXRED2, IDE, TBCA, UGGT2, POLA2

Column: 13073_2021_866_MOESM2_ESM.xlsx-S12-Unnamed_14
Genes (20): SAAL1, TLE3, FAR2, TMED5, NINL, IFITM3, CTSF, CTSB, ZYG11B, FOXO1, RAB2A, ERMP1, TBCA, CTSW, HEATR3, CTSS, IDE, CEP250, PABPC4, MEPCE
